Paper: PMC6744561 (part 5 of 5)
Source: Rummagene, which extracts columns of genes from supplementary tables. Genes are given as human symbols even where the study used another organism, and not in the table's order.

Column: 41467_2019_12125_MOESM8_ESM.xlsx-SEs_in_MCF10DCIS-TCF7_cells-Enhancer_to_gene
Caption: CD10+ myoepithelial cells by ChIP-seq for histone H3 lysine 27 acetyl (H3K27ac). We identified **6**  Supplementary Data 6
Genes (687): ABCC2, ABCC3, ABHD17C, ABLIM3, ACBD6, ACOT7, ACSF2, ACTG1, ACTN1, ACTN4, ADAM17, ADD3, ADGRF1, ADGRF3, ADGRG1, ADGRG7, ADGRL3, ADK, ADORA2B, AFAP1, AHCYL1, AHNAK, AK4, AKIRIN2, ALOX5AP, AMIGO2, AMOTL2, ANKRD2, ANP32A, ANP32B, ANPEP, ANXA1, ANXA11, ANXA2, ANXA3, AP1S3, APBB2, APOLD1, APP, ARF6, ARHGAP12, ARHGAP18, ARHGAP29, ARHGEF2, ARHGEF4, ARID1A, ARL4A, ARL6IP5, ASB7, ATG5, ATL2, ATP1A1, ATP2A2, ATP2B4, ATXN1, AZIN1, B3GNT5, B4GALT1, B4GALT5, BAG3, BAIAP2, BCAR3, BCAS4, BCL11A, BCL2L1, BCL2L13, BCL3, BCL9L, BDH1, BEND3, BHLHE40, BICD2, BICRA, BIRC3, BNC1, BRD2, BRD4, BTC, C15orf62, C17orf100, C1orf116, C9orf50, CALML3, CAPN2, CAPNS2, CARD10, CAST, CAV1, CAVIN2, CCDC12, CCDC88C, CCDC9B, CCL20, CCNY, CD109, CD180, CD28, CD44, CD59, CD9, CDC25B, CDC42BPG, CDC42EP3, CDC42EP4, CDC42SE2, CDH1, CDH3, CDK6, CDKN1A, CDKN2C, CDKN3, CFLAR, CHD9, CHMP1B, CHST3, CHST6, CIDEC, CIMIP1, CITED4, CLDN1, CLDN10, CLDN4, CLIP4, CLMP, CLXN, CMIP, CMTM7, CNBP, COA6, COL17A1, COL4A1, COMTD1, CRADD, CRIM1, CROCC, CRTAM, CRYBB3, CSNK1A1, CSNK1D, CSNK1E, CSTA, CTBP2, CTNNA1, CTNNBIP1, CTNND1, CTSB, CUEDC1, CXCL2, CXCL8, CXXC5, CYP1B1, CYP24A1, CYTH1, DCBLD2, DDIT4, DDR1, DDX42, DENND10, DIP2B, DKK1, DLG5, DLX2, DNAJB12, DNAJB6, DSP, DST, DSTN, DTNBP1, DUSP1, DUSP4, DUSP6, EEF1A1, EEF2K, EEIG1, EFNA5, EFNB2, EGFR, EGR1, EHD2, EHD4, EHF, EIF1, ELF3, ELK3, ELOB, ENC1, ENO1, ENSA, EPAS1, EPHA2, EPHB4, EREG, ERF, ERRFI1, ESRRG, ESYT2, ETAA1, ETS2, ETV4, ETV6, EXT1, F11R, FAM110C, FAM53B, FASN, FAT2, FAXDC2, FBLN1, FBXW10B, FEM1B, FGD6, FGFBP1, FHL2, FKBP5, FLNB, FNDC3B, FOS, FOSL1, FOSL2, FOXK2, FOXO3, FOXP1, FRMD4B, FRMD6, FSCN1, FTO, GADD45A, GAPDH, GAREM1, GATA3, GPC1, GPR87, GPRC5A, GRAMD2A, GRAMD2B, GRHL2, GRK2, GSK3B, GSR, GSS, H2AC6, HAS3, HAUS6, HDGF, HES1, HEXIM2, HIF1A, HK1, HK2, HMGA2, HNRNPF, HNRNPL, HPCAL1, HPS5, HSP90AA1, HSPA9, HSPB1, ID1, ID3, IDH2, IER2, IER3, IER5, IFNGR2, IKBKB, IL1A, IL1RAP, IL20RB, IL4R, IL6R, INF2, IQGAP1, IRF2, IRF2BP2, IRF2BPL, IRS2, IRX2, IRX4, IRX5, ITGA2, ITGA3, ITGA6, ITGB1, ITGB4, ITGB6, ITGB8, ITPRIP, IYD, JADE2, JPT1, JUNB, KANK1, KAZALD1, KCMF1, KCNK5, KCTD1, KCTD4, KIRREL1, KLF13, KLF16, KLF5, KLF6, KLHDC4, KLRK1, KNSTRN, KRR1, KRT15, KRT5, KRT7, KRT8, KRT80, KRT81, LAMA3, LAMA5, LAMB3, LAMC2, LASP1, LBR, LDHAL6B, LDLR, LGALS3, LGALS3BP, LHFPL7, LIF, LIMK2, LMNA, LMOD3, LPIN1, LRATD2, LRIG3, LRP5, LTBP2, LURAP1L, LZTS2, MACF1, MAP7D1, MAPK4, MAPK6, MAPKBP1, MARVELD1, MAT2A, MBNL1, MBNL2, MBP, MCL1, MCTS2, MDM2, MFSD2A, MGME1, MICAL2, MICALL1, MIDEAS, MINK1, MKNK2, MLXIP, MMP14, MMP28, MNT, MPRIP, MPZL1, MRPS10, MRPS16, MRTFA, MSGN1, MSL2, MTFP1, MTHFD1L, MTHFD2, MTMR2, MTSS2, MYC, MYH9, MYLK, MYO18A, MYOF, MYOZ2, NAA20, NAP1L4, NAV2, NCOR2, NDFIP2, NDST1, NEBL, NECTIN1, NEDD4, NEDD4L, NEMP2, NEURL1, NFE2L1, NFIB, NFKBIA, NHSL1, NHSL3, NIBAN2, NINJ1, NIPAL3, NMT1, NNMT, NOTCH1, NPAS2, NR1D1, NR3C1, NRP1, NT5C2, NT5DC3, OR2V2, OSBPL9, OSR1, P4HB, PACSIN2, PANK3, PARD3, PARD6B, PCDHGC5, PDE4B, PDE4D, PDE6A, PDGFC, PDLIM5, PDXK, PECAM1, PEDS1, PFKP, PGPEP1L, PHF20, PHLDA1, PHLDA3, PHLDB2, PHLPP1, PHYKPL, PIM3, PIP5K1A, PITPNC1, PKP1, PLAT, PLAU, PLD1, PLEC, PLEKHG3, PLIN2, PLLP, PLXNA1, PLXNA2, PLXNB1, PLXNB2, PNMA8A, PNPO, PNPT1, POU5F1B, PPARGC1B, PPFIBP1, PPIF, PPL, PPP1R13L, PPP1R15B, PPP3CA, PPTC7, PRAG1, PRKAG2, PROSER2, PRR7, PRRC2B, PRX, PSAP, PSME4, PSPH, PTEN, PTK7, PTMA, PTP4A1, PTPN14, PWWP2B, PXDN, PXN, PYGB, PYM1, RAB10, RAB26, RAB4A, RAD51B, RAI1, RAMP1, RAP2B, RARA, RASA2, RASSF10, RBBP8, RBMS1, RCC1, RCSD1, REEP3, RFX3, RGS3, RHOBTB2, RIPOR2, RNF145, RNF19B, RNF43, RNF44, RNH1, ROCK2, ROR1, ROS1, RPL10A, RPL35, RPL37A, RPS16, RREB1, RRM2, RTN4, RUNX1, RXRA, S100A10, S100A16, S100A2, SACK1C, SACK1G, SAP30L, SAT1, SBNO2, SCD, SCHIP1, SCNN1A, SDC1, SDC4, SEC14L1, SELPLG, SEMA4B, SERP2, SERTAD2, SETD5, SFN, SFRP1, SH2D6, SH3BP4, SH3PXD2A, SH3PXD2B, SH3RF1, SH3TC2, SHC1, SHF, SIK1, SIPA1L3, SLC16A3, SLC16A5, SLC1A5, SLC22A5, SLC25A18, SLC25A25, SLC25A51, SLC29A3, SLC30A1, SLC35F2, SLC38A2, SLC3A2, SLC45A1, SLC47A2, SLC7A11, SLC7A5, SLC9A1, SMAD2, SMAD3, SMG9, SMIM19, SMIM3, SMOC1, SMURF2, SNX33, SOCS6, SOWAHB, SP1, SPARC, SPHK2, SPIDR, SPOCK2, SPP2, SPRED2, SPRY4, SPTBN1, SPTSSA, SQOR, SREBF1, SREBF2, SRSF3, SSH1, ST3GAL4, ST3GAL5, STAT3, STAT4, STIM1, STK17A, STOML1, SULF2, SUPT7L, SVIL, SYNE2, SYPL1, SYT8, TACC2, TACSTD2, TANC1, TANGO6, TARBP1, TBC1D2, TBC1D7, TBC1D8, TBL1XR1, TCF7, TCF7L2, TEAD1, TENT5B, TET3, TEX2, TFAP2C, TFCP2L1, TGFA, TGFBR2, TGIF1, THADA, THSD4, TKT, TM4SF1, TMBIM1, TMED10, TMEM123, TMEM63A, TMTC1, TNFAIP8, TNFRSF10B, TNFRSF1A, TNIP1, TNRC18, TNS4, TOB1, TOM1L2, TOP1, TPM4, TPRG1, TRA2B, TRAF3IP2, TRAK1, TRIB1, TRIB2, TRIB3, TRIM29, TRIM8, TRIOBP, TRPS1, TSC22D3, TSKU, TSPAN14, TXNIP, UBALD2, UBC, UBE2H, UNK, UPP1, USP39, USP4, UTP25, VASP, VPS37B, WASF2, WBP2, WDFY2, WDSUB1, WWTR1, XDH, XPNPEP1, YWHAQ, ZBED11, ZBED2, ZBTB16, ZBTB7A, ZC3H12A, ZC3H4, ZFP36, ZFP36L1, ZFP36L2, ZMIZ1, ZMYND8, ZNF217, ZNF462, ZNF488, ZNF750, ZNF778, ZNF860

Column: 41467_2019_12125_MOESM8_ESM.xlsx-SEs_gained_in_MCF10DCIS-TCF7_ce-overlap_genes
Caption: CD10+ myoepithelial cells by ChIP-seq for histone H3 lysine 27 acetyl (H3K27ac). We identified **6**  Supplementary Data 6
Genes (79): ACBD6, ACOT7, ACSF2, ANKRD11, AOPEP, APP, ATL2, BAIAP2, BCL11A, BDH1, BICRA, BRD4, CAVIN2, CCDC88C, CCNY, CDK6, CMIP, CRADD, CYP24A1, EEF2K, EPB41L4A, ESRRG, FOXK2, FOXO3, FRMD4B, FTO, GRAMD2B, GSR, HIF1A, HSP90AA1, HSPA9, IGF1R, IRF2, JARID2, MAML2, MAPK4, MDM2, MPZL1, MSGN1, MTHFD1L, PDE4B, PDE4D, PPARGC1B, PPL, PPP3CA, PRKAG2, PSME4, PTP4A1, RAB4A, RAP2B, RBMS1, RCSD1, REEP3, RFX3, ROCK2, ROR1, RTN4, SAT1, SIK1, SLC16A5, SLC35F3, SLIT3, SMAD2, SMIM3, SYNE2, TANC1, TBL1XR1, TCF7, TEAD1, TEX2, THADA, TMTC1, TOM1L2, TRA2B, TRAK1, TSC22D3, YWHAQ, ZBTB16, ZBTB7C

Column: 41467_2019_12125_MOESM8_ESM.xlsx-SEs_gained_in_MCF10DCIS-TCF7_ce-closest_gene
Caption: CD10+ myoepithelial cells by ChIP-seq for histone H3 lysine 27 acetyl (H3K27ac). We identified **6**  Supplementary Data 6
Genes (112): ACBD6, ACOT7, ACSF2, APP, ATL2, ATP1A1, BAIAP2, BCL11A, BCL2L13, BDH1, BICRA, BRD4, CAVIN2, CCDC88C, CCNY, CDC42BPG, CDK6, CDKN2C, CIMIP1, CMIP, COA6, CRADD, CSTA, CYP1B1, CYP24A1, CYTH1, DDX42, DTNBP1, EEF2K, ELOB, ESRRG, FOXK2, FOXO3, FRMD4B, FTO, GRAMD2B, GSR, HIF1A, HSP90AA1, HSPA9, IRF2, JPT1, KAZALD1, KNSTRN, KRT15, LGALS3BP, LMOD3, MAPK4, MDM2, MLXIP, MPZL1, MSGN1, MSL2, MTHFD1L, MTMR2, MYLK, MYOZ2, NAP1L4, NDFIP2, NR1D1, NT5DC3, PDE4B, PDE4D, PGPEP1L, PLAU, PLIN2, PNPT1, PPARGC1B, PPL, PPP3CA, PRKAG2, PSME4, PTMA, PTP4A1, RAB4A, RAP2B, RBMS1, RCSD1, REEP3, RFX3, RIPOR2, ROCK2, ROR1, RPL37A, RTN4, SAT1, SIK1, SLC16A5, SLC25A25, SMAD2, SMIM3, SYNE2, TBL1XR1, TCF7, TEAD1, TET3, TEX2, THADA, TMTC1, TOB1, TOM1L2, TRA2B, TRAK1, TSC22D3, UNK, USP39, USP4, WDSUB1, YWHAQ, ZBED2, ZBTB16, ZNF778
